Gene lists read by software from the paper's tables and supplementary files (Rummagene). Names were converted to human gene symbols, whatever the organism studied; row order is not kept.

Genes (21): CLU, DLG3, EHD3, ETF1, FDFT1, HNRNPU, HSDL1, KDR, LATS1, MCF2, MED23, PCMT1, RPF2, SCYL1, SOX3, SOX7, SPARC, TAF7, TLX3, UBE2A, ZDHHC15
Column: supp_g3.115.021543_TableS1.xlsx-Supplementary_Table_1-Unnamed_1
Caption: Supporting Information

Paper: PMC4683641
